Paper: PMC9986671 (part 40 of 57)
Source: Rummagene, which extracts columns of genes from supplementary tables. Genes are given as human symbols even where the study used another organism, and not in the table's order.

Column: 41598_2023_30892_MOESM3_ESM.xlsx-GSE48350-Unnamed_365
Caption: infection (Fig. 1a and Supplementary 1). Pathway Analysis of upregulated genes showed AGE-RAGE and p5**3**  Supplementary Information 3
Genes (35): ANAPC15 ATP1B1 BNIP1 C2CD5 COPS5 DCTN5 DSTN DUSP28 ESCO1 EYA2 FAM216A FDFT1 FKBP8 HEG1 HNRNPUL1 IRS2 MAPK14 MTG2 NCOR1 PCYOX1L PPP2R2A PRKCI RAB3A RBM4B SF3B4 SPEN STXBP5 TCTA TMEM186 TNPO1 TOB2 TRA2B TRIAP1 TTC33 U2SURP

Column: 41598_2023_30892_MOESM3_ESM.xlsx-GSE48350-Unnamed_366
Caption: infection (Fig. 1a and Supplementary 1). Pathway Analysis of upregulated genes showed AGE-RAGE and p5**3**  Supplementary Information 3
Genes (33): ACSL1 AGPAT1 ANKRD13D C2CD2 CFL1 CHD3 CLDND1 CLU CNIH1 DCAKD DNAJB11 EDF1 FOSB KDM3A MLF2 MTF1 PGP POLE4 PPOX PTCD2 RPS6KA5 SMG5 SNRNP25 SPATA2L SWT1 TBCC TRA2A TRPC4AP TRPM7 UNC13A VIRMA VPS4B ZNF384

Column: 41598_2023_30892_MOESM3_ESM.xlsx-GSE48350-Unnamed_367
Caption: infection (Fig. 1a and Supplementary 1). Pathway Analysis of upregulated genes showed AGE-RAGE and p5**3**  Supplementary Information 3
Genes (35): ACSL3 AHNAK BNIP1 CAND1 CHD2 DDX55 EXOC3 FARS2 FKBP5 FLAD1 GALE HIF1A INTS14 IRF2BP2 LIMD2 NUCB1 P4HA1 PAPOLA PIH1D1 PLAA POLDIP3 RAB3D RALGDS REST RRP12 RSBN1 SLC8A1 SNRPE TAF15 TMEM208 TNPO3 TOB1 TULP3 USB1 WIPI2

Column: 41598_2023_30892_MOESM3_ESM.xlsx-GSE48350-Unnamed_368
Caption: infection (Fig. 1a and Supplementary 1). Pathway Analysis of upregulated genes showed AGE-RAGE and p5**3**  Supplementary Information 3
Genes (33): ADD1 AFF4 ANKRD9 ARMC9 CARHSP1 CEP41 CLU DNAJB5 DNAJC3 EXOC2 GEMIN6 GLYR1 MCAT NFX1 PAAF1 PPP2R1A PRKN RBM18 RPL10 RPP14 RRBP1 RSL24D1 SBK1 SKA2 SLC39A8 SNRNP25 SYNRG TOGARAM1 TRA2A TRIM8 UBE2A WTAP ZNF367

Column: 41598_2023_30892_MOESM3_ESM.xlsx-GSE48350-Unnamed_369
Caption: infection (Fig. 1a and Supplementary 1). Pathway Analysis of upregulated genes showed AGE-RAGE and p5**3**  Supplementary Information 3
Genes (34): ARMC7 ASB6 BLOC1S3 BOLA3 CABIN1 CAMK2G CAMSAP1 CLCN4 COA6 CUL5 CYTH2 DNAJB9 ENTR1 EPM2AIP1 EXOC1 FAM107B FAM216A ITPRID2 JPT1 KAT7 NUCB2 PPIG SLC35E3 SPATA32 SSH2 TEAD1 TMEM208 TOB2 TRAF7 TRDMT1 TXNL4A WDR55 ZC3H3 ZNF555

Column: 41598_2023_30892_MOESM3_ESM.xlsx-GSE48350-Unnamed_370
Caption: infection (Fig. 1a and Supplementary 1). Pathway Analysis of upregulated genes showed AGE-RAGE and p5**3**  Supplementary Information 3
Genes (33): ARID3B ATF7IP CASP7 CLK4 COA5 CUL3 DNPEP EDC3 FKBP3 GLRX5 GNPTG GTPBP3 HINT1 MDH1B NIPSNAP2 NOL9 OXNAD1 PKM PPP1CC RRAGD SEPHS2 SF3B1 SLC35A2 TBC1D23 TEF TOB1 UBL5 USP3 VIP WDR27 WDR4 ZMAT1 ZNF143

Column: 41598_2023_30892_MOESM3_ESM.xlsx-GSE48350-Unnamed_371
Caption: infection (Fig. 1a and Supplementary 1). Pathway Analysis of upregulated genes showed AGE-RAGE and p5**3**  Supplementary Information 3
Genes (33): ADD1 AKAP9 ANKRD12 ANKRD16 ARL6IP6 DDX56 DYNLT2B EDF1 GTF3A HNRNPF IPO8 KIF13A MANBAL MCEE MYT1L PABPN1 POLE3 PPIA RBFA RIMS2 RPRD2 SAPCD2 SELENOI SF3A1 SOD1 SPRED1 TERF2 TIMM8B TTC14 TXNL4B WDR25 WDR81 ZC3H8

Column: 41598_2023_30892_MOESM3_ESM.xlsx-GSE48350-Unnamed_372
Caption: infection (Fig. 1a and Supplementary 1). Pathway Analysis of upregulated genes showed AGE-RAGE and p5**3**  Supplementary Information 3
Genes (33): ADCK2 ARFGEF2 CDC123 COQ10B CPSF3 DBP DDX54 DUS3L DYRK1A ERMAP HNRNPK ISG20 ITPA MPC2 MTOR POLR1C PPP2CA RAB3A RAB40C RAB5C RBM39 RIMS1 RRM1 SMC1A SOX5 STMN2 TAF8 TOGARAM1 VCP VDAC3 VPS26C YTHDF3 ZNF765

Column: 41598_2023_30892_MOESM3_ESM.xlsx-GSE48350-Unnamed_373
Caption: infection (Fig. 1a and Supplementary 1). Pathway Analysis of upregulated genes showed AGE-RAGE and p5**3**  Supplementary Information 3
Genes (34): ABHD2 CAPRIN1 CCSER2 CEP89 COPZ1 COQ6 CSNK1A1 DDX51 DNAJC3 ESCO1 GRB10 MBTPS1 MFAP1 OGDH ORC4 OTUD3 PAAF1 POLR1D PURA RALGPS1 REST RIOK1 RNMT RRM1 STMN3 TM7SF2 TMEM205 TSG101 TSPYL4 TWF1 UGP2 VRK1 WARS2 YWHAG

Column: 41598_2023_30892_MOESM3_ESM.xlsx-GSE48350-Unnamed_374
Caption: infection (Fig. 1a and Supplementary 1). Pathway Analysis of upregulated genes showed AGE-RAGE and p5**3**  Supplementary Information 3
Genes (33): ABHD14A ADARB2 ANKRD11 ANKRD6 ARPC1B BRWD1 CHURC1 COG1 COL27A1 DIABLO DNAJC2 EIF4E2 EMC3 FGF18 HBP1 KATNBL1 LAPTM5 MACROD2 MIMS1 ORC6 PCLAF PHACTR4 PLPBP RRP12 SAP30L SMIM7 SPTY2D1 SRGN TAF1 TECPR1 THOC2 TTC13 ZNF397

Column: 41598_2023_30892_MOESM3_ESM.xlsx-GSE48350-Unnamed_375
Caption: infection (Fig. 1a and Supplementary 1). Pathway Analysis of upregulated genes showed AGE-RAGE and p5**3**  Supplementary Information 3
Genes (34): ARFRP1 C2CD2L CSGALNACT1 CTH DBI DNAAF10 DNAJC7 ELP2 EMC7 FAHD1 FAM219B GNG5 GPATCH3 GTF2A1 JMJD6 MAPK14 MKKS MMS19 MYL12A NACC1 NRBP1 PHF23 PODNL1 POLE3 RHOH SEL1L SLAIN2 TARS1 THNSL1 TUBB2A TYW1 UBE2O UTP18 ZNF367

Column: 41598_2023_30892_MOESM3_ESM.xlsx-GSE48350-Unnamed_376
Caption: infection (Fig. 1a and Supplementary 1). Pathway Analysis of upregulated genes showed AGE-RAGE and p5**3**  Supplementary Information 3
Genes (34): AFG3L2 APOC1 ARPC1A ARPP19 CDK2AP1 DEGS1 DROSHA EMC9 ENO1 GALM GP1BA GTF2H1 HELLS HNRNPC MAPK1 MTF1 MYL12B NOA1 ORC6 PSAP RBM14 RBM4 RNF34 SFPQ SPATA33 THOC5 THOC6 TLE4 TOP2B TOR1AIP2 TTC17 WIPI2 YTHDF3 ZMIZ1

Column: 41598_2023_30892_MOESM3_ESM.xlsx-GSE48350-Unnamed_377
Caption: infection (Fig. 1a and Supplementary 1). Pathway Analysis of upregulated genes showed AGE-RAGE and p5**3**  Supplementary Information 3
Genes (35): ABL1 AHCTF1 BPNT1 CDK16 CHM CSNK1A1 DBP DESI1 DVL2 ELP3 ENO2 EXOC4 FXR1 GLG1 GRWD1 KCMF1 KLHL12 LANCL2 MORF4L1 MTX1 PEX3 PLRG1 POLE3 RHOF RPL36A SLC39A3 TAF5 TCF3 THOC6 VEZT VHL VPS29 WARS2 ZC3H10 ZXDC

Column: 41598_2023_30892_MOESM3_ESM.xlsx-GSE48350-Unnamed_378
Caption: infection (Fig. 1a and Supplementary 1). Pathway Analysis of upregulated genes showed AGE-RAGE and p5**3**  Supplementary Information 3
Genes (32): ABCF2 ABR CDIPT CEP89 CRYZL1 DDX55 DNAJC3 EEF1D ELP5 GLYCTK ILF3 MAGI1 MCM4 MTSS1 NFKBIE NFS1 NFYB NTMT1 OSBPL8 PHF7 PLCE1 POLE4 PSEN1 QRICH1 RRP1 SGPL1 SLC44A1 SMC3 TCERG1 TLE4 WDR36 ZNF789

Column: 41598_2023_30892_MOESM3_ESM.xlsx-GSE48350-Unnamed_379
Caption: infection (Fig. 1a and Supplementary 1). Pathway Analysis of upregulated genes showed AGE-RAGE and p5**3**  Supplementary Information 3
Genes (32): ABCF3 AGBL5 BTBD7 CFAP20 CITED4 CKAP2 COA1 DELE1 DNAJC8 GART H3C7 KAT6B LDHB LSM14A MORF4L2 MSTO1 NDUFS1 NFYC PAXBP1 RARS2 RNF115 RTTN SETD5 SLC22A23 SLC33A2 SMG5 TFDP1 TIMM50 TMEM175 TPD52 WDR18 ZNF827

Column: 41598_2023_30892_MOESM3_ESM.xlsx-GSE48350-Unnamed_380
Caption: infection (Fig. 1a and Supplementary 1). Pathway Analysis of upregulated genes showed AGE-RAGE and p5**3**  Supplementary Information 3
Genes (33): BMPR1A BTG1 CHGB CLDND1 CNOT4 DHRS9 ETV4 FAM20B FKBP8 FKBPL GATB GBF1 GPR176 HECTD4 HGSNAT HNRNPU KAT6A LIMD1 MAP2K4 MIMS1 NAA38 NSRP1 ODF2L POLE3 POLR1A PTCD3 R3HDM1 SLC35B4 SPEN STXBP5 UBL5 WDR70 ZRSR2

Column: 41598_2023_30892_MOESM3_ESM.xlsx-GSE48350-Unnamed_381
Caption: infection (Fig. 1a and Supplementary 1). Pathway Analysis of upregulated genes showed AGE-RAGE and p5**3**  Supplementary Information 3
Genes (32): AIG1 ARGLU1 CDK7 DCK DNAJC5 ELP2 ERCC8 GNB1L GPATCH3 HECTD2 HSPBAP1 KDM4A LPCAT2 LSG1 LSM4 MAP2K1 MTG2 PARS2 PGP PHF20 PHIP PRKCB RBBP6 RBM39 RNASEH1 RNMT SLC20A1 ST3GAL2 STMN1 USP31 USP5 XPO6

Column: 41598_2023_30892_MOESM3_ESM.xlsx-GSE48350-Unnamed_382
Caption: infection (Fig. 1a and Supplementary 1). Pathway Analysis of upregulated genes showed AGE-RAGE and p5**3**  Supplementary Information 3
Genes (32): AKAP5 CAMTA1 CDK20 COPS4 DERA DYRK1B ELP5 EPRS1 ETV5 HASPIN HEATR5A HECTD4 KDM4B LAMTOR2 LSS MAFG MAN1B1 MAST3 NUS1 PHF1 PRKCE RAB1A RBBP7 SLC19A1 SLC35B1 SLIRP SNRPE SPTY2D1 SVIP TLE1 UBL7 WTAP

Column: 41598_2023_30892_MOESM3_ESM.xlsx-GSE48350-Unnamed_383
Caption: infection (Fig. 1a and Supplementary 1). Pathway Analysis of upregulated genes showed AGE-RAGE and p5**3**  Supplementary Information 3
Genes (33): AGPAT5 AQP3 ARMC8 CAMTA2 CD180 CEP95 CLTC COPS3 CREB3 DNAJB9 EEF1AKMT3 EIPR1 ELP6 FCHSD2 FNIP1 HEATR5B LAMTOR4 LCA5 NR2C2AP OTUD3 PRKRA SIAH2 SMC3 SMTN SNRNP25 STAMBP TADA1 TNFAIP1 USP22 VRK1 WDR36 ZDHHC19 ZNF800

Column: 41598_2023_30892_MOESM3_ESM.xlsx-GSE48350-Unnamed_384
Caption: infection (Fig. 1a and Supplementary 1). Pathway Analysis of upregulated genes showed AGE-RAGE and p5**3**  Supplementary Information 3
Genes (31): ADO APOLD1 CUX1 DDX28 DIO2 FKBP2 GTPBP3 KANSL3 MTF2 NDUFV1 NF2 PPP1R9B RBL1 RNF181 RNPS1 RPS6KA5 SFPQ SLC35A2 SNRPC SPRY4 SYNRG TMED2 TXNL4B VPS16 VPS29 VPS35 VRK3 WDR11 WDR37 WDR89 ZNF740

Column: 41598_2023_30892_MOESM3_ESM.xlsx-GSE48350-Unnamed_385
Caption: infection (Fig. 1a and Supplementary 1). Pathway Analysis of upregulated genes showed AGE-RAGE and p5**3**  Supplementary Information 3
Genes (30): CCDC134 CEP104 COPS8 DET1 DYNC1LI1 ERCC2 EXOC8 FCHSD2 HNRNPU LEMD3 MVK NIPAL3 NUP42 PHB2 PIKFYVE RAB1B RALGPS1 RNF185 RPRD2 RXYLT1 S100A10 SLC33A1 SPAG5 TMEM222 TRIM9 TUSC2 UBN2 VMA21 XPO7 ZNF791

Column: 41598_2023_30892_MOESM3_ESM.xlsx-GSE48350-Unnamed_386
Caption: infection (Fig. 1a and Supplementary 1). Pathway Analysis of upregulated genes showed AGE-RAGE and p5**3**  Supplementary Information 3
Genes (33): ASXL1 ATP6V1B2 BCAN CCDC88A CEP41 DDHD1 DIP2B DSTYK ELMOD2 FDPS GPATCH4 ILF2 INSIG2 NDUFA11 PDK4 PDXP PHB1 PITHD1 PLPBP PRPF19 QRICH1 RAB5A RO60 SMC4 SORBS1 SPRED1 TOM1L1 UBN1 VPS4B WDR27 ZC3H6 ZCCHC24 ZNF143

Column: 41598_2023_30892_MOESM3_ESM.xlsx-GSE48350-Unnamed_387
Caption: infection (Fig. 1a and Supplementary 1). Pathway Analysis of upregulated genes showed AGE-RAGE and p5**3**  Supplementary Information 3
Genes (30): ATP1A1 CLN6 DLC1 DNAJA3 EIF4G1 ELK4 HNRNPR IPO8 LDLR MAP1B NDFIP1 OXNAD1 PDHB PDK3 PIP4K2C PNRC1 PTBP1 R3HDM1 RAB31 SENP5 SLC22A17 STAG1 TERF2 TERF2IP TOM1L2 UBE2I UBR5 WDR25 ZWILCH ZYG11B

Column: 41598_2023_30892_MOESM3_ESM.xlsx-GSE48350-Unnamed_388
Caption: infection (Fig. 1a and Supplementary 1). Pathway Analysis of upregulated genes showed AGE-RAGE and p5**3**  Supplementary Information 3
Genes (32): ABLIM2 ASTN1 CC2D1B CD300LG CHPT1 COQ10B DDN DNAAF10 DVL2 FAIM2 GLOD4 GPATCH3 GRN KAT6B LRRCC1 LUC7L2 MAEA MCM7 METTL13 MPV17 NDUFA10 PARL PARP2 PDK2 SIVA1 STIM2 TMSB4X TXNL4B UBE2B UBE2Q1 VAPA YTHDF3

Column: 41598_2023_30892_MOESM3_ESM.xlsx-GSE48350-Unnamed_389
Caption: infection (Fig. 1a and Supplementary 1). Pathway Analysis of upregulated genes showed AGE-RAGE and p5**3**  Supplementary Information 3
Genes (31): ANKRD13D APC AZI2 C1QTNF6 CAND1 CDC123 CFL1 CMIP COA3 COPZ1 CPT1A CTBP2 CTH EEF1AKMT2 FIP1L1 HEG1 HOXA7 KAT6B KDM3A MAD2L1BP MCL1 MORF4L2 MUC1 NUP155 PRMT5 SIX5 SMC3 TRAM1 WDR18 WDR4 ZSCAN30

Column: 41598_2023_30892_MOESM3_ESM.xlsx-GSE48350-Unnamed_390
Caption: infection (Fig. 1a and Supplementary 1). Pathway Analysis of upregulated genes showed AGE-RAGE and p5**3**  Supplementary Information 3
Genes (29): AHCTF1 ANKRD13A CBFA2T2 CDK5RAP1 CEP112 COG8 CTBP1 CTH DGKI DNAJA2 EIF2B3 ENSA FKBP8 GALNT10 GATC HAUS8 IRF2BP2 MIMS1 NAGPA NDUFC2-KCTD14 NTMT1 OPA3 PHB2 RNMT RPS6KC1 STOML1 TMED8 TRA2B UBE2C

Column: 41598_2023_30892_MOESM3_ESM.xlsx-GSE48350-Unnamed_391
Caption: infection (Fig. 1a and Supplementary 1). Pathway Analysis of upregulated genes showed AGE-RAGE and p5**3**  Supplementary Information 3
Genes (31): ARHGEF11 ARL6IP1 ASXL2 C2CD5 CEP95 CGAS EARS2 ECD ELP3 EXOC4 FKBP5 H2AC15 HES4 IPO7 LIG1 M6PR MAPKAP1 MLF2 NAA20 NFATC1 PGP POLD2 PTBP1 SMC4 STRADA TANGO2 TIMM9 TRAPPC5 WDR7 ZNF367 ZNF747

Column: 41598_2023_30892_MOESM3_ESM.xlsx-GSE48350-Unnamed_392
Caption: infection (Fig. 1a and Supplementary 1). Pathway Analysis of upregulated genes showed AGE-RAGE and p5**3**  Supplementary Information 3
Genes (27): ANKRD44 ATP1B1 CNOT10 DENND2C DNAJB9 DRG1 ELP5 EVI5L EXOC3 FANCB H2AC15 INSIG2 IPO4 KANSL3 NAA25 NEDD4L PA2G4 PNKP PPP2R2A RELCH RHBDF1 SERAC1 SLC22A23 SLC44A1 STAMBP TIMM10 TOP3A

Column: 41598_2023_30892_MOESM3_ESM.xlsx-GSE48350-Unnamed_393
Caption: infection (Fig. 1a and Supplementary 1). Pathway Analysis of upregulated genes showed AGE-RAGE and p5**3**  Supplementary Information 3
Genes (30): ABCC4 ABHD2 BLOC1S4 BNIP1 DRG2 EDC3 EEF1AKMT3 FAF1 FANCC FOSB GBA2 GTF3A HIF1AN HLA-E HNRNPH3 LIG4 PAXBP1 PGPEP1 POLR2I RSL24D1 RSPH6A SNRPF TIMM44 TMEM131 TOB2 VPS18 WDR54 WDR90 ZC3H10 ZDHHC13

Column: 41598_2023_30892_MOESM3_ESM.xlsx-GSE48350-Unnamed_394
Caption: infection (Fig. 1a and Supplementary 1). Pathway Analysis of upregulated genes showed AGE-RAGE and p5**3**  Supplementary Information 3
Genes (28): ANKHD1 ATOSA CBFA2T2 CHAC1 EXOC2 H2BC5 ICA1L ITPR2 MKKS NFATC4 OLA1 PARL PIH1D1 PLPBP PROM2 RBPJ REEP5 SLC37A3 SPECC1L TCTA TMEM39A TNPO2 TPI1 VEZT VRK1 ZNF740 ZNF771 ZNF837

Column: 41598_2023_30892_MOESM3_ESM.xlsx-GSE48350-Unnamed_395
Caption: infection (Fig. 1a and Supplementary 1). Pathway Analysis of upregulated genes showed AGE-RAGE and p5**3**  Supplementary Information 3
Genes (31): ARHGEF12 CEP95 CMPK2 COPB2 DDX18 EXOC1 HMGCS1 HNRNPL HOMER2 INTS14 PLEKHF2 PPP1R7 PRKCE RASAL2 REEP6 RNGTT SEPHS2 SLC39A9 SNRNP25 SSR4 SYT7 TCERG1 THBS3 TIMM8A TNPO2 VRK3 ZDHHC21 ZFYVE27 ZMYM2 ZNF335 ZNF830

Column: 41598_2023_30892_MOESM3_ESM.xlsx-GSE48350-Unnamed_396
Caption: infection (Fig. 1a and Supplementary 1). Pathway Analysis of upregulated genes showed AGE-RAGE and p5**3**  Supplementary Information 3
Genes (30): AK5 ARHGAP17 ARMC9 CFL1 COA7 DDX17 DNAAF2 EHD2 ELAC2 FBXL15 FKBP3 GLUL MCM7 MXI1 NBAS PAN2 PDPK1 PURA RAB5A RAD51D ST18 STARD9 STXBP3 TCF12 THOC5 TTC13 TUT7 UBN2 ZNF331 ZNF800

Column: 41598_2023_30892_MOESM3_ESM.xlsx-GSE48350-Unnamed_397
Caption: infection (Fig. 1a and Supplementary 1). Pathway Analysis of upregulated genes showed AGE-RAGE and p5**3**  Supplementary Information 3
Genes (30): ADIPOR1 ALDOA ANKRD13C BMPR2 BRD9 CDC123 CDK13 COPZ1 CTPS2 DGKZ GSTCD KCNAB2 MBNL1 MCM8 NAA25 NFU1 OXSM PHF21A PRKCE RCL1 REV1 RPRD2 STXBP1 TMEM198 TSC22D4 U2SURP ZDHHC18 ZFP91 ZFYVE21 ZNF791

Column: 41598_2023_30892_MOESM3_ESM.xlsx-GSE48350-Unnamed_398
Caption: infection (Fig. 1a and Supplementary 1). Pathway Analysis of upregulated genes showed AGE-RAGE and p5**3**  Supplementary Information 3
Genes (31): ARRDC2 ATG10 BPGM BRD8 CLK1 CPEB4 CSTF3 CYLD DDX51 DROSHA EMC8 EMG1 LTBP1 MAP1S MAPRE2 MTF2 ORC5 OXNAD1 PATL1 POLR1G RAB10 RAB5C RNASE4 RNF41 RPS14 SLC39A3 TFEB WARS2 WDR3 ZC3H6 ZNF350

Column: 41598_2023_30892_MOESM3_ESM.xlsx-GSE48350-Unnamed_399
Caption: infection (Fig. 1a and Supplementary 1). Pathway Analysis of upregulated genes showed AGE-RAGE and p5**3**  Supplementary Information 3
Genes (30): APPBP2 ARFIP2 CCDC25 ELL EML4 EZR HNRNPD IFNAR1 KATNIP LDLR MAGEH1 MFAP1 MTTP NFYB PLIN3 POLE4 PPP2R5D PTP4A2 RARS2 RHOF RNMT SERAC1 TRAF7 TXNL4B UBB VHL WDR4 WDR74 WDR77 ZFP36L2

Column: 41598_2023_30892_MOESM3_ESM.xlsx-GSE48350-Unnamed_400
Caption: infection (Fig. 1a and Supplementary 1). Pathway Analysis of upregulated genes showed AGE-RAGE and p5**3**  Supplementary Information 3
Genes (30): ARMC1 BTBD1 CSNK1G1 CSTF2 DNAJC8 DYNLT2B ERCC1 GNB2 GPCPD1 HUS1 LIAS MAPK6 NOP9 OGDH PHACTR4 PHB1 PHF20 PRKAR1B RIOK3 SLC20A1 SLC35G1 SMDT1 SPTY2D1 SRRM2 SUSD1 SYAP1 TMEM160 UFSP2 USP5 VAPA

Column: 41598_2023_30892_MOESM3_ESM.xlsx-GSE48350-Unnamed_401
Caption: infection (Fig. 1a and Supplementary 1). Pathway Analysis of upregulated genes showed AGE-RAGE and p5**3**  Supplementary Information 3
Genes (30): APOLD1 ARFRP1 ARID1B ATF7IP ATP8B4 CLTC COMMD3-BMI1 CSF1R DDX10 DPP6 EIF2B1 ELP2 GTPBP8 KATNIP PARK7 PDHX PLCH2 PLEKHG2 PRKAR1A RAB14 SARS2 SORBS1 STRIP2 TCEAL8 THOC5 TXN UCHL5 UVSSA ZMAT5 ZNF512

Column: 41598_2023_30892_MOESM3_ESM.xlsx-GSE48350-Unnamed_402
Caption: infection (Fig. 1a and Supplementary 1). Pathway Analysis of upregulated genes showed AGE-RAGE and p5**3**  Supplementary Information 3
Genes (31): ARMC8 BTBD7 CDIP1 COG8 CUL7 CUX1 DMWD DNAJC7 DUS3L FXR2 GRHL1 GTF2A1 GTF2H1 GTPBP8 HNRNPLL LCLAT1 MAN2A2 MICOS10 OGA ORC6 OTULINL POLE3 RABEP1 RPUSD4 TNPO2 UBE2N VAPB WDR41 WIPI2 WTAP XKR4

Column: 41598_2023_30892_MOESM3_ESM.xlsx-GSE48350-Unnamed_403
Caption: infection (Fig. 1a and Supplementary 1). Pathway Analysis of upregulated genes showed AGE-RAGE and p5**3**  Supplementary Information 3
Genes (28): ANKRD16 ATG13 CDC42SE2 COA7 CPSF3 DNAJC1 DOLPP1 EMC3 ERCC8 GANC HDAC5 KAT6A KBTBD2 MYL12A NEB ORC3 PDCD11 PPP1R7 PRKN RHNO1 RPL37A SLC22A23 TAF13 TANGO6 TTC9C VGF WASHC4 ZMAT4

Column: 41598_2023_30892_MOESM3_ESM.xlsx-GSE48350-Unnamed_404
Caption: infection (Fig. 1a and Supplementary 1). Pathway Analysis of upregulated genes showed AGE-RAGE and p5**3**  Supplementary Information 3
Genes (31): ANKRD54 ATG12 CBFB CFAP97 COG5 COQ9 DCPS DEDD DNAJA3 DNAJC7 EDC3 GABRB3 GFOD1 GTF2H3 GTPBP1 KBTBD8 LYST MAFB MYL12B NAA15 OSER1 PAAF1 PDCD10 POLR1D RHOU SNRNP27 SPRY4 UBE2O UBR5 WBP2 ZMAT5

Column: 41598_2023_30892_MOESM3_ESM.xlsx-GSE48350-Unnamed_405
Caption: infection (Fig. 1a and Supplementary 1). Pathway Analysis of upregulated genes showed AGE-RAGE and p5**3**  Supplementary Information 3
Genes (30): ANAPC13 ARMC1 ASXL2 CDC14B COQ7 DMAP1 EMC9 GPR158 HNRNPH3 IFT38 ITPR1 KNSTRN MEAF6 MRM1 NAA38 NABP1 NAP1L1 NBEA NRSN1 PLEKHH2 RFC3 SCFD1 SCFD2 SNRPE SPPL2A TMEM186 WDR12 YTHDF2 ZNF789 ZNF837

Column: 41598_2023_30892_MOESM3_ESM.xlsx-GSE48350-Unnamed_406
Caption: infection (Fig. 1a and Supplementary 1). Pathway Analysis of upregulated genes showed AGE-RAGE and p5**3**  Supplementary Information 3
Genes (31): ACOX3 ADSL ARPC1A ASIC1 BLCAP COQ3 CSNK1A1 CTDSP2 CWC27 GANC ITPR2 MBTPS2 MPZL2 P4HA1 PLPBP RAB18 RBBP4 RNF34 SEH1L SLC20A1 SLC5A3 STAMBP TAF4B TRIM8 TTC19 VPS8 WDR81 ZNF101 ZNF785 ZNF823 ZNF830

Column: 41598_2023_30892_MOESM3_ESM.xlsx-GSE48350-Unnamed_407
Caption: infection (Fig. 1a and Supplementary 1). Pathway Analysis of upregulated genes showed AGE-RAGE and p5**3**  Supplementary Information 3
Genes (31): ABCC12 ADAT2 ATG12 BPTF COQ2 CSTF1 DAAM1 DNAJC4 GPATCH2L H3C7 HAGH IFT27 ING5 M6PR MSTO1 NOL9 PIP POLR3H PPARGC1B RAN RANBP2 SLC39A9 SNRPC SOD1 STXBP3 TATDN3 TPK1 TSN TUBB4B VPS26A VPS4A

Column: 41598_2023_30892_MOESM3_ESM.xlsx-GSE48350-Unnamed_408
Caption: infection (Fig. 1a and Supplementary 1). Pathway Analysis of upregulated genes showed AGE-RAGE and p5**3**  Supplementary Information 3
Genes (31): B4GALT7 BUD23 CCDC43 CNIH3 CSTF3 DNAJC2 DNAL4 DOCK11 EEIG2 FANCB FKBP3 GLI3 GLYCTK HIF1A IFT54 MTX2 NFIA NOL3 PAPOLA PMM1 RAP1GAP2 RASAL3 REST RPL36A RRP1 SELENOT TRAP1 TRMT6 WDR77 WDR82 ZNF507

Column: 41598_2023_30892_MOESM3_ESM.xlsx-GSE48350-Unnamed_409
Caption: infection (Fig. 1a and Supplementary 1). Pathway Analysis of upregulated genes showed AGE-RAGE and p5**3**  Supplementary Information 3
Genes (31): ALMS1 ANXA6 ARPC5L BAG6 BNC2 CCDC40 CERT1 CLCC1 COPE COPS4 DNAJB9 DNAJC1 EDEM1 ELP3 HIRA MTDH PCYOX1L PITPNB RERE SMAD3 SNRPB STXBP5 TJP1 TRIM9 TULP3 TXN USP12 VPS25 WDR82 XPNPEP3 ZRSR2

Column: 41598_2023_30892_MOESM3_ESM.xlsx-GSE48350-Unnamed_410
Caption: infection (Fig. 1a and Supplementary 1). Pathway Analysis of upregulated genes showed AGE-RAGE and p5**3**  Supplementary Information 3
Genes (30): AP3M2 BTBD2 CHL1 CISD1 COPS3 CPQ CSNK1G1 DBI FOSB GSK3B HNRNPU KBTBD6 LIAS NRXN2 PPP3R1 PRXL2A RAB1A RBBP6 RHBDD1 SNF8 TAF6 TATDN2 TBL1X TFDP2 TMEM184C TMEM50A TXNL4A VPS28 XXYLT1 ZNF335

Column: 41598_2023_30892_MOESM3_ESM.xlsx-GSE48350-Unnamed_411
Caption: infection (Fig. 1a and Supplementary 1). Pathway Analysis of upregulated genes showed AGE-RAGE and p5**3**  Supplementary Information 3
Genes (30): ANAPC15 CEBPD DCAF15 DENND2D EMC8 EME2 FNIP1 FXR1 GARNL3 GPATCH4 GSK3A IPPK LAMTOR4 LAMTOR5 LDHA MAVS MBTPS2 NETO2 NUP42 PDCD2L POLR1A PTPN21 RABEPK REEP6 RHNO1 RRBP1 SETDB2 TLE4 TPR WDR12

Column: 41598_2023_30892_MOESM3_ESM.xlsx-GSE48350-Unnamed_412
Caption: infection (Fig. 1a and Supplementary 1). Pathway Analysis of upregulated genes showed AGE-RAGE and p5**3**  Supplementary Information 3
Genes (29): ANAPC16 CASS4 CBL CEP68 DBP DCAF11 DNAJB5 FKBP2 HIPK1 HJURP HNRNPR LMO4 LRPAP1 MAP2K1 MAP3K12 NTHL1 PHACTR1 POLR1B PRR7 PSAP RAB1B RAB3A RANBP2 RPS6KA5 SMTN SNTB2 SPPL2A STRIP1 UCK1

Column: 41598_2023_30892_MOESM3_ESM.xlsx-GSE48350-Unnamed_413
Caption: infection (Fig. 1a and Supplementary 1). Pathway Analysis of upregulated genes showed AGE-RAGE and p5**3**  Supplementary Information 3
Genes (29): ADD1 ARPC4-TTLL3 BAP1 BLOC1S3 DCAF13 DDX49 DOCK9 DVL2 ENO1 FKBPL GAL3ST3 H2AC12 IRS2 MCM7 NAPEPLD NDC1 NUCKS1 PDP1 POLR1C POLR2C PPP2R1A PRKDC RPL10A SCFD1 SLC33A2 TECPR1 WDR11 ZC3H10 ZNF791

Column: 41598_2023_30892_MOESM3_ESM.xlsx-GSE48350-Unnamed_414
Caption: infection (Fig. 1a and Supplementary 1). Pathway Analysis of upregulated genes showed AGE-RAGE and p5**3**  Supplementary Information 3
Genes (30): ATP1B3 BZW1 CDK5R1 CHTF8 CITED2 DCAF11 EPRS1 HELLS HEXA KAT7 LSG1 MAPK1IP1L MAPK9 MCM4 MCM8 PDHB PPP1CC PRKG1 PRR3 RAB5C RAD50 RPAIN SAFB2 SLC2A3 TMEM14A USP5 VPS11 XPA ZNF33A ZNF391

Column: 41598_2023_30892_MOESM3_ESM.xlsx-GSE48350-Unnamed_415
Caption: infection (Fig. 1a and Supplementary 1). Pathway Analysis of upregulated genes showed AGE-RAGE and p5**3**  Supplementary Information 3
Genes (30): AHCTF1 ARPP19 BTRC CDC14A EEA1 ELAVL1 ERICH1 FAF1 FAM149B1 H2AC6 HAUS8 ITPK1 MRAS NDUFA10 NFIA PDCD11 PINX1 PLCG2 PODNL1 POLR1E POLR3A RALGAPA1 RBL2 RFC3 SKIC8 SLC15A3 WASF2 WDR3 WDR89 ZCCHC8

Column: 41598_2023_30892_MOESM3_ESM.xlsx-GSE48350-Unnamed_416
Caption: infection (Fig. 1a and Supplementary 1). Pathway Analysis of upregulated genes showed AGE-RAGE and p5**3**  Supplementary Information 3
Genes (30): ADAR ANAPC10 AP1M1 ARPP19 COBL CYP20A1 DCAF4 DNAJC8 DYRK1A EXOC4 FCHSD2 HK1 INSIG2 IPO4 LEPROTL1 LIG1 PDCD10 PNPO RAB26 RSF1 SLC35A1 SLC39A3 SPPL3 TBC1D10B TCF12 TOMM20 TUBA1B TUT7 VAPA ZC3H6

Column: 41598_2023_30892_MOESM3_ESM.xlsx-GSE48350-Unnamed_417
Caption: infection (Fig. 1a and Supplementary 1). Pathway Analysis of upregulated genes showed AGE-RAGE and p5**3**  Supplementary Information 3
Genes (29): ANAPC10 ANKRD9 BNIP2 CCDC25 CSTF1 EDC3 ESCO1 GALNT10 H2AC12 HMGB1 LDHB MPDU1 MTO1 NUFIP1 PHB2 POLR3C PXK RBL1 SMDT1 SPAG7 ST3GAL5 TLE4 TMEM107 TMEM39A TTC21A TUBB2A WDR25 ZCCHC17 ZNF747

Column: 41598_2023_30892_MOESM3_ESM.xlsx-GSE48350-Unnamed_418
Caption: infection (Fig. 1a and Supplementary 1). Pathway Analysis of upregulated genes showed AGE-RAGE and p5**3**  Supplementary Information 3
Genes (30): ABCC4 ANAPC11 APPL1 ASXL2 BLOC1S6 BUD23 CFAP20 CHD2 COG6 DDAH2 FAM162A GLT8D1 GSTCD H2AC15 IDH3G MCL1 METTL21A MPC2 NRBF2 PDHB PECAM1 PLEKHO2 RRP9 TLE1 VRK1 WDR6 ZCCHC14 ZER1 ZNF335 ZNF740

Column: 41598_2023_30892_MOESM3_ESM.xlsx-GSE48350-Unnamed_419
Caption: infection (Fig. 1a and Supplementary 1). Pathway Analysis of upregulated genes showed AGE-RAGE and p5**3**  Supplementary Information 3
Genes (30): ACYP1 ARGLU1 CEP152 CFL1 DNA2 DNAAF10 EMP2 EVI5L FPGS GAR1 GAS7 LEMD3 MCM4 MSTO1 MTDH PDE4D POLR2L PXN RBKS RREB1 SEC61G SPEN STRADA TM9SF3 TMEM222 TRAPPC5 UBR4 USP5 VPS41 ZNF331

Column: 41598_2023_30892_MOESM3_ESM.xlsx-GSE48350-Unnamed_420
Caption: infection (Fig. 1a and Supplementary 1). Pathway Analysis of upregulated genes showed AGE-RAGE and p5**3**  Supplementary Information 3
Genes (28): ADRM1 ATP6V0D1 CEP162 CEP95 CPSF7 DNAJB9 DPM1 FKRP GRAMD1B HMGN2 HMOX2 HSPBP1 IFT52 ILF2 KDM4B M6PR NIPA2 OXNAD1 PDXK RRP7A SLC17A6 TMED2 TMEM38A TMEM9 TNPO2 USP3 WBP4 ZSCAN12

Column: 41598_2023_30892_MOESM3_ESM.xlsx-GSE48350-Unnamed_421
Caption: infection (Fig. 1a and Supplementary 1). Pathway Analysis of upregulated genes showed AGE-RAGE and p5**3**  Supplementary Information 3
Genes (30): AZI2 CBX6 DYNLL1 DYRK1A EARS2 GPR158 HDAC9 IL17RA KATNIP MTOR NRBF2 NRXN2 NTHL1 POFUT4 POLR2I RARS2 RGS18 RHEBL1 SLC35E1 SMOX THOC6 TRAPPC9 TTC13 TXNL4B VIRMA VPS16 YWHAQ ZCCHC24 ZCCHC8 ZNF592

Column: 41598_2023_30892_MOESM3_ESM.xlsx-GSE48350-Unnamed_422
Caption: infection (Fig. 1a and Supplementary 1). Pathway Analysis of upregulated genes showed AGE-RAGE and p5**3**  Supplementary Information 3
Genes (30): ABHD16A ADSS2 ARHGAP19 BLOC1S2 CPSF6 DDX18 ENOX2 FAHD1 GABRA2 GNA12 HMOX2 HNRNPH1 INIP LMO4 LSM4 MUC1 NAA50 NCKAP5L ORC4 PAAF1 PARP6 PLPBP POLR3A RNF44 RNMT SIRT1 SYNRG TCERG1 TOM1L2 ZNHIT1

Column: 41598_2023_30892_MOESM3_ESM.xlsx-GSE48350-Unnamed_423
Caption: infection (Fig. 1a and Supplementary 1). Pathway Analysis of upregulated genes showed AGE-RAGE and p5**3**  Supplementary Information 3
Genes (29): ABCF3 ANKRD49 B3GNT2 CBX4 CCDC51 CDC50A DLD FBXL19 FXR2 IPO8 LTBP4 MECR MGAT5B MORF4L1 NAA50 NSFL1C POLR2L POLR3C PRELID1 PUS7 RPS27 SLC35B4 SPTY2D1 TOM1L2 TPK1 TYW1 UBR7 UQCRFS1 VPS11

Column: 41598_2023_30892_MOESM3_ESM.xlsx-GSE48350-Unnamed_424
Caption: infection (Fig. 1a and Supplementary 1). Pathway Analysis of upregulated genes showed AGE-RAGE and p5**3**  Supplementary Information 3
Genes (30): ACOT7 ALDOA AMFR ATP5MF-PTCD1 BNIP3 CEP72 CPSF3 CSTF1 DOLPP1 DTX3 F12 HES4 HMGCS1 IFT57 ILF3 KAT6B KCNIP1 KCTD7 LIMK2 MOB1A NFATC3 NIBAN2 ORC3 PANK3 PMS1 PPIL1 SLC39A9 USP3 ZDHHC12 ZNF384

Column: 41598_2023_30892_MOESM3_ESM.xlsx-GSE48350-Unnamed_425
Caption: infection (Fig. 1a and Supplementary 1). Pathway Analysis of upregulated genes showed AGE-RAGE and p5**3**  Supplementary Information 3
Genes (30): ARFRP1 CBX2 CDK8 CFL1 CISD2 CMTM6 CSF2RA DMWD DNAAF2 EDF1 FBXL15 FBXL17 GATB HOMER1 IDH3G KAT6B MAP2K5 MPND NUP88 PAXBP1 PDE10A POLR3K PRRC2C RPS29 STAT1 SULT4A1 TBL1XR1 THOC5 TP53BP2 ZDHHC13

Column: 41598_2023_30892_MOESM3_ESM.xlsx-GSE48350-Unnamed_426
Caption: infection (Fig. 1a and Supplementary 1). Pathway Analysis of upregulated genes showed AGE-RAGE and p5**3**  Supplementary Information 3
Genes (27): ACVR2A ANKRD54 AP1M1 ASXL1 ATP6V0C BPGM BRWD1 CMPK2 DDHD1 DDX11 GOLGA2 KAT6A KRR1 METAP2 MORF4L2 NMNAT2 NR1D2 RBPJ REEP5 RNF40 RPAIN SELENOI TP53BP1 VPS16 YWHAG ZDHHC16 ZFP36L1

Column: 41598_2023_30892_MOESM3_ESM.xlsx-GSE48350-Unnamed_427
Caption: infection (Fig. 1a and Supplementary 1). Pathway Analysis of upregulated genes showed AGE-RAGE and p5**3**  Supplementary Information 3
Genes (29): AHCTF1 BLCAP CGN CHMP4B DNAJC3 DPP8 FKBP8 INTS14 KLF2 NCKAP5L RAB10 RAB5A RALGDS RBM14 REST RMDN3 RPS6KA5 SCAMP5 SELENOT SLC17A7 SLC20A1 ST3GAL3 STAMBP THOC6 TNRC6B TRAPPC1 TTLL7 WDR74 ZNF326

Column: 41598_2023_30892_MOESM3_ESM.xlsx-GSE48350-Unnamed_428
Caption: infection (Fig. 1a and Supplementary 1). Pathway Analysis of upregulated genes showed AGE-RAGE and p5**3**  Supplementary Information 3
Genes (28): AIDA ANKRD13A CDKN2D COA1 DAP3 HIPK3 LRP11 MARK2 NAA50 NEURL3 NR1D2 NSDHL PGP PHC3 PKM PML POLR1G POLR3A RBM15 RSL24D1 SLC35E3 SNRPC TOM1L2 UBAP2L UQCR11 VAPB VEZT ZNF696

Column: 41598_2023_30892_MOESM3_ESM.xlsx-GSE48350-Unnamed_429
Caption: infection (Fig. 1a and Supplementary 1). Pathway Analysis of upregulated genes showed AGE-RAGE and p5**3**  Supplementary Information 3
Genes (29): AMIGO3 APOC1 APOOL BMPR1A BPTF CCDC14 CCNT1 DMTN ENOX1 GPATCH11 HIRA IPPK KAT7 MCM7 MFAP1 PHIP PRORP PXK RARS2 RBM18 RPS29 RSF1 SAMD10 SAPCD2 SOX12 SSBP2 SULF2 TCERG1 WDR54

Column: 41598_2023_30892_MOESM3_ESM.xlsx-GSE48350-Unnamed_430
Caption: infection (Fig. 1a and Supplementary 1). Pathway Analysis of upregulated genes showed AGE-RAGE and p5**3**  Supplementary Information 3
Genes (28): ACBD6 CCSER2 DDX56 DNTTIP1 DRG1 FKBP2 GTPBP2 KAT6A KDM5B KISS1R M6PR NIN PANK2 PHC3 POLR3D PRDX6 RAB2A RIOK3 SEPHS2 TAF3 TFDP2 UBE2D2 WDR11 WDR55 ZC3H8 ZCCHC17 ZDHHC24 ZFP36L2

Column: 41598_2023_30892_MOESM3_ESM.xlsx-GSE48350-Unnamed_431
Caption: infection (Fig. 1a and Supplementary 1). Pathway Analysis of upregulated genes showed AGE-RAGE and p5**3**  Supplementary Information 3
Genes (29): AAGAB BRK1 CBX5 COPS3 CPT1A CSE1L CSNK1G3 DNAJA3 EMC4 ETV3 FIG4 FRAS1 GTPBP4 HNRNPK HNRNPL HNRNPM IL10RA MAGED2 MBTPS2 NOL6 PARS2 POLR1A RAB5C RNASE4 SEC61G SNRNP48 YBX3 ZFP36L1 ZNF555

Column: 41598_2023_30892_MOESM3_ESM.xlsx-GSE48350-Unnamed_432
Caption: infection (Fig. 1a and Supplementary 1). Pathway Analysis of upregulated genes showed AGE-RAGE and p5**3**  Supplementary Information 3
Genes (28): APC ATG12 ATP6V0E1 CBLB CD320 CTDSP2 EMC6 EMC8 FAM149B1 FKBP3 GLOD4 GNPTG GSR HASPIN HNRNPD HNRNPM LSP1 MAN2A2 MFSD6 NONO PHIP PPIL6 SCAMP1 SLC8A3 UBE2D3 UBOX5 USP3 UTP18

Column: 41598_2023_30892_MOESM3_ESM.xlsx-GSE48350-Unnamed_433
Caption: infection (Fig. 1a and Supplementary 1). Pathway Analysis of upregulated genes showed AGE-RAGE and p5**3**  Supplementary Information 3
Genes (26): AHCTF1 CCDC25 DDX50 DNAJA2 DOLPP1 EHD3 EMC7 GNPTG HMBS HNRNPC ISCA2 LAPTM5 LMLN MKLN1 POLR1D RPS6KA5 SCAMP3 SLC35H1 SMAD2 SNRPF SPRED1 SYNJ1 TBCD TLK1 VRK3 ZNF800

Column: 41598_2023_30892_MOESM3_ESM.xlsx-GSE48350-Unnamed_434
Caption: infection (Fig. 1a and Supplementary 1). Pathway Analysis of upregulated genes showed AGE-RAGE and p5**3**  Supplementary Information 3
Genes (27): AP1AR COPS2 CPSF6 DNAJC12 DRG2 EMC9 FKBP2 FLAD1 GATC HDAC10 HNRNPK MCM4 NFYB RPL24 RSF1 RYBP SETD5 SIX5 SMCHD1 SNRPC THOC5 TMED2 TNPO3 TRIP6 UBR4 VPS41 YWHAZ
